Paper: PMC9251382
Gene lists read by software from the paper's tables and supplementary files (Rummagene). Names were converted to human gene symbols, whatever the organism studied; row order is not kept.

Column: Table_1.docx-3-Gene
Caption: samples from 50 healthy controls and 126 CD patients for RNA sequencing analysis ( **Supplementary Table 1**)  Click here for additional data file
Genes (13): CXCR2, S100A8, HK3, S100A9, HP, SAA1, AQP9, CSF3R, FPR1, FCN1, S100A12, FCGR1A, SLC11A1

Column: Table_1.docx-6-Unnamed_0
Caption: samples from 50 healthy controls and 126 CD patients for RNA sequencing analysis ( **Supplementary Table 1**)  Click here for additional data file
Genes (59): FPR1, S100A9, BCL2A1, PPBP, CSF3R, CCL3, MMP3, CYP1A1, HP, CSMD2, CD300E, ACAN, C2CD4B, S100A12, ADAM12, SLC11A1, MASP1, CHI3L1, ADGRG3, LIPF, CD80, RNASE2, LILRA3, PTHLH, CPXM1, FMO1, SIRPB1, IGSF6, TMEM158, TWIST1, HCAR3, DACT2, SAA1, PF4, COL10A1, HK3, CYP26B1, SPP1, ENTPD3, FCN1, ALPL, NNMT, CCN1, KRT80, NRCAM, GSDMC, S100A8, ID1, VSNL1, PROK2, SAA2, FCGR1A, CXCR2, AQP9, SFRP2, PLA1A, HSPA6, AFF2, PCOLCE2
